Paper: PMC7354551
Source: Rummagene, which extracts columns of genes from supplementary tables. Genes are given as human symbols even where the study used another organism, and not in the table's order.

Column: viruses-12-00636.nxml--Symbol
Caption: and IP efficiencies by Western blot (Figure 3B). As shown in Figure 3C and **Table 1**  Proteins interacting with Daxx wt or Daxx 1-732, identified using stable-isotope labeling by amino acids in cell culture (SILAC)Daxx 1-732/EVDAXXHDAC1USP7DNMT1DEKCREBBPH4C1TP53H3-3APMLSAE1UBA2PIAS1RANBP2TNPO1TNPO3PPIA
Genes (17): CREBBP DAXX DEK DNMT1 H3-3A H4C1 HDAC1 PIAS1 PML PPIA RANBP2 SAE1 TNPO1 TNPO3 TP53 UBA2 USP7
